Paper: PMC13581985 (part 1 of 3)
Gene lists read by software from the paper's tables and supplementary files (Rummagene). Names were converted to human gene symbols, whatever the organism studied; row order is not kept.

Column: mmc2.xlsx-Sheet_2_X_1_25-Symbol; mmc3.xlsx-Sheet_1_Datasets-Unnamed_3; mmc3.xlsx-Sheet_5_PPI_network-Genes_coding_proteins_identified_as_FANCA_interactors
Genes (753): AASDHPPT, ACIN1, ACTL6A, ADNP, AFG3L2, AGO1, AGO2, AHCTF1, AIFM1, AKAP17A, ALKBH5, ALMS1, ANAPC1, ANKZF1, AP2A1, AP2M1, AP2S1, AP3B1, APOBEC3B, APOBEC3C, APOBEC3G, ARHGAP30, ARID2, ASCC2, ASCC3, ATAD3B, ATAD5, ATP6AP1, AURKB, BACC1, BARD1, BAZ1A, BAZ1B, BAZ2A, BCKDHA, BCKDHB, BCL7C, BCLAF1, BICRAL, BLM, BMI1, BOP1, BPTF, BRCA2, BRD1, BRD4, BRD7, BRD9, BRIX1, BUD23, BYSL, C19orf53, C8orf33, CAAP1, CBFB, CBLL1, CBX1, CBX3, CBX4, CBX8, CCDC86, CCNT1, CCT7, CD70, CDC16, CDC20, CDC27, CDK11B, CDK17, CDK5, CDK5RAP2, CDYL, CENPS, CEP131, CEP43, CEP55, CGAS, CHAF1B, CHD1, CHD4, CHD7, CHEK1, CHERP, CHRAC1, CHTF18, CHTOP, CINP, CLCN7, CLK2, CLUH, COPA, CPSF1, CRNKL1, CS, CSNK1A1, CSNK1D, CSNK1E, CSNK2A1, CSNK2B, CTBP1, CTCF, CUL1, CUX1, CWC22, DAXX, DAZAP1, DBR1, DCAF13, DDB2, DDX10, DDX18, DDX20, DDX21, DDX24, DDX27, DDX47, DDX49, DDX50, DDX55, DDX56, DEK, DHX15, DHX29, DHX30, DHX36, DHX37, DHX9, DICER1, DIMT1, DIS3, DKC1, DLST, DNAJA3, DNAJC13, DNM1L, DNMT1, DNTTIP2, DOK3, DPM1, DUSP11, DYNLL1, EBNA1BP2, EIF2AK2, EIF2B4, EIF3D, EIF4A3, ELOA, ELOC, ELP4, ELP5, ELP6, EMG1, EPB41L5, ERH, ETFB, EXOSC1, EXOSC2, EXOSC4, EXOSC5, EXOSC8, EXOSC9, FAAP100, FAAP20, FAAP24, FAF2, FAM111A, FAM111B, FANCA, FANCB, FANCC, FANCE, FANCF, FANCG, FANCL, FANCM, FARS2, FAU, FBL, FBXO45, FBXW7, FGFR1OP2, FTSJ1, FTSJ3, FYTTD1, GANAB, GAPVD1, GAR1, GATAD2A, GATAD2B, GCDH, GDA, GEMIN4, GEMIN5, GMFG, GNL2, GNL3, GNL3L, GPATCH4, GPX4, GTF3C2, GTF3C3, GTF3C5, GTPBP1, GTPBP10, GTPBP4, H1-10, H1-2, H1-3, H1-5, H2AC11, H2AC4, H2AZ1, H2BC12L, H2BC3, H3-3A, H3-7, H4C1, HAT1, HBS1L, HCFC1, HDAC1, HDAC2, HEATR1, HERC2, HEXB, HKDC1, HLA-DRB1, HMMR, HNRNPC, HNRNPH2, HNRNPK, HNRNPM, HNRNPR, HNRNPU, HNRNPUL1, HP1BP3, HSP90B1, HVCN1, HYDIN, IFI16, ILF2, ILF3, IMP3, IMPDH2, INCENP, ING5, IVL, IVNS1ABP, JUNB, KATNAL2, KDM1B, KEAP1, KGD4, KIF20B, KIF22, KIF23, KIF2A, KIFC1, KLF16, KLHL20, KLHL22, KLHL6, KNOP1, KPNA1, KPNA2, KPNA3, KPNA4, KPNA6, KPNB1, KRR1, KRT76, LAS1L, LBR, LDB1, LGALS3BP, LGALS9, LHX2, LIG4, LIMD1, LRPPRC, LSG1, LSM6, LTV1, MACROH2A1, MAGOH, MAGT1, MAP4K1, MAP7D1, MAT2A, MATR3, MBD2, MCM3AP, MED1, MED14, MED26, MED4, MFAP1, MFAP4, MIB1, MOB4, MORC3, MOV10, MPG, MPHOSPH10, MRM1, MRPL17, MRPL19, MRPL21, MRPL22, MRPL3, MRPL38, MRPL39, MRPS11, MRPS12, MRPS15, MRPS16, MRPS18B, MRPS2, MRPS22, MRPS24, MRPS25, MRPS27, MRPS28, MRPS34, MRPS5, MRPS9, MS4A1, MTA1, MTA2, MTHFD1, MTPAP, MYBBP1A, MYCBP2, NAT10, NCBP1, NCBP2, NDUFB4, NFATC3, NIP7, NIPBL, NIPSNAP1, NOA1, NOB1, NOC4L, NOL11, NOL9, NOM1, NOP2, NOP56, NOP58, NPLOC4, NSD3, NSUN5, NT5C2, NTPCR, NUDT16L1, NUMA1, NUP107, NUP133, NUP153, NUP160, NUP205, NUP210, NUP35, NUP43, NUP50, NUP85, NUP98, OGDH, OLA1, PAK1IP1, PARP1, PARP2, PBRM1, PCBP1, PCLAF, PDCD11, PDZD8, PELP1, PES1, PFKL, PFKM, PGAM5, PHAX, PHC2, PHF14, PHF2, PHF5A, PHF8, PHIP, PHRF1, PIK3AP1, PIP4K2A, PLBD1, PLD1, PLRG1, PML, PNN, PNO1, POGZ, POLA2, POLD2, POLD3, POLR1D, POLR1E, POLR1G, POLR2A, POLR2B, POLR2C, POLR2E, POLRMT, POM121C, POP1, PPAN, PPHLN1, PPIG, PPIL4, PPP2R1A, PPP6C, PRDM2, PRKCB, PRMT5, PRPF19, PRPF3, PRPF4, PRPF40A, PRPF8, PRRC2C, PSMD13, PSMD8, PSME3, PSME3IP1, PSMG1, PSMG2, PSTPIP1, PTBP1, PTCD3, PTDSS1, QPCT, RAB1A, RAB5C, RACGAP1, RAD17, RAE1, RAI1, RANBP2, RBBP4, RBBP5, RBBP7, RBM42, RBPJ, RCC1, RCC2, RFC1, RFC2, RFC3, RFC4, RFC5, RIOX1, RIOX2, RMI1, RMI2, RNMT, RNPS1, RPAP3, RPF2, RPL10, RPL10A, RPL11, RPL12, RPL13, RPL13A, RPL14, RPL15, RPL17, RPL18, RPL18A, RPL19, RPL21, RPL22, RPL22L1, RPL23, RPL23A, RPL24, RPL26, RPL27, RPL27A, RPL28, RPL29, RPL3, RPL30, RPL31, RPL32, RPL34, RPL35, RPL35A, RPL36, RPL36A, RPL36AL, RPL37, RPL37A, RPL39, RPL4, RPL5, RPL7, RPL7A, RPL8, RPL9, RPLP0, RPP30, RPS11, RPS12, RPS13, RPS15, RPS15A, RPS16, RPS17, RPS18, RPS19BP1, RPS2, RPS20, RPS23, RPS24, RPS25, RPS26, RPS27A, RPS27L, RPS29, RPS3, RPS3A, RPS4X, RPS5, RPS6, RPS7, RPS8, RPS9, RRP1, RRP12, RRP1B, RRP7A, RRP8, RRP9, RRS1, RSBN1, RSBN1L, RSF1, RSL1D1, RSL24D1, RTF2, RUVBL1, SACK1G, SAFB2, SAMM50, SAR1B, SARS2, SART3, SASH1, SCAF11, SCRIB, SEC13, SEC16A, SELENOF, SENP1, SF3B3, SF3B4, SFN, SFXN1, SHCBP1, SKP1, SLBP, SLC25A1, SLC25A11, SLC25A12, SLC25A3, SLC25A4, SLC25A5, SLC25A6, SLIRP, SLTM, SLU7, SMAP1, SMARCA2, SMARCA4, SMARCA5, SMARCB1, SMARCC1, SMARCC2, SMARCD1, SMARCD2, SMARCE1, SMN1, SMNDC1, SMPD4, SNRPA1, SNRPB, SNRPB2, SNRPD1, SNRPD3, SNRPE, SNW1, SNX22, SP140, SPATS2, SPOUT1, SPRYD3, SPTLC1, SQSTM1, SRP14, SRPK1, SRPK2, SRRT, SRSF3, SRSF6, SSBP1, SSBP2, SSBP3, SSBP4, SSRP1, STK24, STK26, STRBP, STRIP1, STRN, STRN3, STRN4, STT3B, SUCLA2, SUCLG2, SUPT6H, SUV39H1, SUZ12, SYNCRIP, TAF4, TAF6, TAP2, TAPBP, TARS2, TASOR, TBCB, TBL1XR1, TECR, TERF2, TERF2IP, TEX10, TFAP2A, TFB1M, THAP11, THOC1, THOC2, THOC3, THOC6, THOC7, TIMM23, TMA16, TMCC3, TMCO1, TMEM214, TNRC6A, TOMM20, TOP2A, TOP2B, TOP3A, TOP3B, TRA2A, TRA2B, TRABD, TRAF3IP3, TRAF4, TRIM25, TRIM27, TRIM28, TRIP12, TRMT1L, TRMT2A, TRRAP, TSLIG3A, TSR1, TTC4, TUBB, TUBB4B, TUBB6, TUT7, U2AF1, U2AF2, U2SURP, UBE2D3, UBE2I, UFD1, UGGT1, UHRF1, UIMC1, UPF1, UPF3B, UQCRQ, URB1, USP12, USP15, USP3, USP39, USP4, USP7, UTP18, UTP20, UTP4, VAPB, VCP, VIPAS39, VPS33B, WDHD1, WDR18, WDR36, WDR43, WDR48, WDR5, WDR6, WDR74, WDR76, WDR82, XAB2, XRCC4, XRN2, YTHDC1, YTHDC2, YWHAB, YWHAE, YWHAG, YWHAH, YWHAQ, ZBTB11, ZBTB24, ZC3H13, ZC3H4, ZFHX2, ZFP1, ZFP64, ZFP91, ZFR, ZFX, ZMYM3, ZMYND8, ZNF106, ZNF16, ZNF207, ZNF22, ZNF318, ZNF326, ZNF561, ZNF592, ZNF628, ZNF638, ZNF687, ZNF92, ZNHIT3

Column: mmc2.xlsx-Sheet_3_X_2_5-Symbol; mmc3.xlsx-Sheet_1_Datasets-Unnamed_6
Genes (251): ACTL6A, AGO1, ALMS1, ARHGAP30, ATAD5, BACC1, BCKDHB, BCL7C, BICRAL, BLM, BRCA2, BRD1, BRD4, BRD9, CAAP1, CD70, CDC16, CDC27, CDK17, CDK5RAP2, CDYL, CENPS, CHD7, CHTF18, CHTOP, CLCN7, CLK2, CS, CSNK1A1, CSNK1E, CTCF, CUX1, CWC22, DBR1, DDB2, DDX47, DLST, DNM1L, DOK3, ELP5, ELP6, EPB41L5, FAAP100, FAAP20, FAAP24, FAM111B, FANCA, FANCB, FANCC, FANCE, FANCF, FANCG, FANCL, FANCM, FAU, FBXO45, FBXW7, FGFR1OP2, FTSJ1, GAPVD1, GATAD2A, GCDH, GDA, GMFG, H1-10, H1-2, H1-3, H2AC4, H2BC12L, H2BC3, H3-3A, HEATR1, HERC2, HEXB, HKDC1, HLA-DRB1, HVCN1, ILF2, IMPDH2, INCENP, IVL, IVNS1ABP, KATNAL2, KDM1B, KGD4, KLF16, KLHL20, KLHL22, KPNA4, KPNA6, LDB1, LGALS3BP, LHX2, LIG4, LIMD1, MCM3AP, MED1, MED14, MED26, MED4, MFAP4, MIB1, MORC3, MRPL17, MRPL19, MRPL3, MRPL38, MRPS16, MRPS24, MRPS34, MYCBP2, NFATC3, NIPBL, NIPSNAP1, NOA1, NOL9, NOM1, NOP58, NPLOC4, NSD3, NT5C2, NUP50, OGDH, PDZD8, PFKL, PHF14, PHRF1, PLBD1, POLD2, POLD3, PPIL4, PRDM2, PRPF40A, PSMD13, PSMD8, PSME3, PSME3IP1, PSMG1, PSMG2, PSTPIP1, PTDSS1, RAB1A, RAD17, RAE1, RBBP7, RFC3, RFC4, RFC5, RMI1, RMI2, RPL10, RPL10A, RPL13, RPL14, RPL15, RPL18, RPL18A, RPL19, RPL21, RPL22, RPL24, RPL26, RPL28, RPL29, RPL3, RPL31, RPL32, RPL34, RPL35, RPL35A, RPL36, RPL36AL, RPL37, RPL4, RPL7A, RPL8, RPS11, RPS13, RPS17, RPS19BP1, RPS24, RPS26, RPS4X, RPS6, RSF1, SACK1G, SAMM50, SAR1B, SASH1, SCAF11, SEC16A, SELENOF, SENP1, SHCBP1, SKP1, SLC25A1, SLC25A6, SMAP1, SMARCA2, SMARCA4, SMARCC1, SMARCD1, SMARCD2, SMPD4, SNRPE, SNX22, SP140, SPRYD3, SSBP2, SSBP3, SSBP4, STRIP1, STRN3, STRN4, SUCLA2, SUCLG2, SUPT6H, SUV39H1, TBCB, TEX10, TFAP2A, TMCC3, TMEM214, TOP3A, TRABD, TRAF3IP3, TRIM28, TTC4, UBE2D3, UQCRQ, USP12, USP15, USP3, USP4, VAPB, VCP, VIPAS39, VPS33B, XRCC4, ZBTB11, ZBTB24, ZFHX2, ZFP1, ZFX, ZMYM3, ZMYND8, ZNF561, ZNF592, ZNF628, ZNF687, ZNF92

Column: mmc2.xlsx-Sheet_4_X_5-Symbol; mmc3.xlsx-Sheet_1_Datasets-Unnamed_9
Genes (152): AGO1, ALMS1, ARHGAP30, ATAD5, BCKDHB, BCL7C, BICRAL, BRD1, BRD4, BRD9, CAAP1, CDC16, CDC27, CDK17, CDK5RAP2, CDYL, CENPS, CHTF18, CHTOP, CLCN7, CS, CSNK1A1, CUX1, CWC22, DBR1, DDB2, DLST, DOK3, ELP5, EPB41L5, FAAP100, FAAP20, FAAP24, FANCA, FANCB, FANCC, FANCE, FANCF, FANCG, FANCL, FANCM, FBXO45, FBXW7, FGFR1OP2, FTSJ1, GAPVD1, GMFG, H3-3A, HEATR1, HERC2, HLA-DRB1, INCENP, IVNS1ABP, KATNAL2, KGD4, KLF16, KLHL20, KLHL22, KPNA4, KPNA6, LDB1, LHX2, LIG4, LIMD1, MCM3AP, MED1, MED14, MED26, MED4, MFAP4, MIB1, MRPL17, MRPL19, MRPS24, MYCBP2, NFATC3, NIPBL, NIPSNAP1, NOA1, NOM1, NSD3, NT5C2, NUP50, OGDH, PDZD8, PHF14, POLD2, POLD3, PPIL4, PRDM2, PSMD13, PSMD8, PSME3, PSME3IP1, PSMG1, PSMG2, PSTPIP1, PTDSS1, RAD17, RAE1, RMI1, RPL18, RPS19BP1, RSF1, SACK1G, SAR1B, SASH1, SCAF11, SELENOF, SENP1, SHCBP1, SLC25A1, SMAP1, SMARCD1, SMPD4, SNX22, SP140, SPRYD3, SSBP2, SSBP3, SSBP4, STRIP1, STRN4, SUCLA2, SUCLG2, SUPT6H, SUV39H1, TEX10, TFAP2A, TMCC3, TMEM214, TOP3A, TRABD, TRAF3IP3, TTC4, UQCRQ, USP12, USP3, USP4, VAPB, VCP, VPS33B, XRCC4, ZBTB11, ZBTB24, ZFHX2, ZFP1, ZMYM3, ZNF561, ZNF592, ZNF628, ZNF687

Column: mmc2.xlsx-Sheet_5_X_10-Symbol; mmc3.xlsx-Sheet_1_Datasets-Unnamed_12
Genes (70): AGO1, ALMS1, ARHGAP30, BICRAL, BRD4, CDYL, CLCN7, CS, CSNK1A1, CUX1, DLST, FAAP100, FAAP20, FAAP24, FANCA, FANCB, FANCC, FANCE, FANCG, FANCL, FBXO45, IVNS1ABP, KATNAL2, KGD4, KLHL20, KLHL22, KPNA6, LDB1, LHX2, LIG4, LIMD1, MED14, MED26, MFAP4, MYCBP2, NIPBL, OGDH, PDZD8, POLD2, PRDM2, PSME3, PSME3IP1, PSTPIP1, RAD17, RAE1, RSF1, SACK1G, SASH1, SELENOF, SHCBP1, SNX22, SPRYD3, SSBP2, SSBP3, SSBP4, STRN4, SUCLG2, SUV39H1, TFAP2A, TMCC3, TMEM214, USP12, USP3, VPS33B, XRCC4, ZFHX2, ZNF561, ZNF592, ZNF628, ZNF687

Column: mmc2.xlsx-Sheet_6_SAINT_0_95-Symbol; mmc3.xlsx-Sheet_1_Datasets-Unnamed_16
Genes (58): ALMS1, ARHGAP30, ATAD5, BICRA, BRD4, CDK17, CUX1, DNM1L, FAAP100, FAAP20, FAAP24, FANCA, FANCB, FANCC, FANCE, FANCF, FANCG, FANCL, FANCM, FBXO45, FBXW7, FGFR1OP2, GAPVD1, IVNS1ABP, LDB1, LHX2, LIG4, LIMD1, MYCBP2, NFATC3, NT5C2, PDZD8, PSME3, PSME3IP1, PSTPIP1, RMI1, SACK1G, SHCBP1, SMARCD1, SNX22, SPRYD3, STRN, STRN3, STRN4, SUV39H1, TFAP2A, TOP3A, TRAF3IP3, UGGT1, USP15, USP3, VIPAS39, VPS33B, XRCC4, ZMYM3, ZMYND8, ZNF592, ZNF687

Column: mmc2.xlsx-Sheet_7_KEGG_analysis-Unnamed_8
Genes (20): BICRAL, BMI1, BRCA2, CDC16, CSNK1A1, DLST, EIF4A3, FANCC, H2BC12L, LIG4, LSM6, MPHOSPH10, POLD2, POLR1G, RFC4, RPL22, SMARCA2, SUCLG2, UBE2D3, YWHAG

Column: mmc2.xlsx-Sheet_7_KEGG_analysis-Unnamed_9
Genes (26): BCL7C, BLM, BRCA2, CBX4, DDB2, EXOSC9, FAAP100, HNRNPK, HNRNPM, NCBP2, NOP56, NUP153, OGDH, POLR1E, PRDM2, RFC2, RFC5, RPL4, RPS27A, SKP1, SMARCA2, SMARCA4, SUCLA2, TOP3A, XRCC4, YWHAE

Column: mmc2.xlsx-Sheet_7_KEGG_analysis-Unnamed_10
Genes (28): BCKDHB, BLM, CDC16, CS, CSNK2B, EXOSC2, FANCC, FANCG, FBXW7, HCFC1, HKDC1, NCBP1, NCBP2, POLD3, POLR1D, RANBP2, RBBP4, RBBP7, RFC1, RFC3, RPL3, SKP1, SMARCA4, SMARCD1, SUCLG2, SUV39H1, TOP3A, YWHAG

Column: mmc2.xlsx-Sheet_7_KEGG_analysis-Unnamed_11
Genes (30): BCKDHB, BICRAL, CHEK1, CPSF1, CS, DDB2, EXOSC8, FAAP100, FANCA, FANCG, FANCL, GCDH, HNRNPK, KPNA2, NSD3, POLD2, POLR2C, RFC5, RPL13A, RPL35, RPP30, RSF1, SMARCB1, SSBP1, SUCLA2, SUCLG2, TOP3A, UBE2D3, UBE2I, YWHAE

Column: mmc2.xlsx-Sheet_7_KEGG_analysis-Unnamed_12
Genes (26): BPTF, BRD9, CDC20, CS, FANCA, FANCB, FBXW7, GATAD2A, GNL2, H4C1, HERC2, KPNA1, NSD3, POLD3, POLR2E, RFC3, RNPS1, RPL21, RPL35, SMARCC1, SNRPE, SUCLA2, TOP3A, WDR5, XRN2, YWHAH

Column: mmc2.xlsx-Sheet_7_KEGG_analysis-Unnamed_13
Genes (24): BCL7C, CDC16, CDC20, CDC27, CHEK1, CS, DDB2, DHX36, FAAP24, FANCG, FANCL, FANCM, LSM6, MTA1, NCBP2, POLD2, POLD3, POLR2A, RNMT, RPL27A, RPL28, SKP1, SMARCD2, WDR43

Column: mmc2.xlsx-Sheet_7_KEGG_analysis-Unnamed_14
Genes (23): CDC16, CENPS, CSNK2B, CUL1, EXOSC4, FANCA, FANCE, HDAC1, HERC2, NUP98, PFKL, POLD3, POLR2B, RPL29, RPL5, SMARCC1, SMARCD1, SNRPD1, SSBP1, UIMC1, WDR36, WDR82, YWHAH

Column: mmc2.xlsx-Sheet_7_KEGG_analysis-Unnamed_15
Genes (23): ACTL6A, BARD1, CDC27, CHD4, DDB2, EMG1, EXOSC5, FANCB, FANCL, FANCM, HDAC1, KEAP1, KPNA3, PARP2, POLA2, POLD3, RBBP4, RBPJ, RPL21, RPL34, SMARCD2, SNRPD3, UPF1

Column: mmc2.xlsx-Sheet_7_KEGG_analysis-Unnamed_16
Genes (20): CBX3, CDC20, CENPS, CUL1, DAZAP1, DIS3, FAAP24, MRPL19, PARP1, POLD3, POLR2C, RBBP7, RPL14, RPL28, SEC13, SMARCD1, TOP3B, TRA2B, TRIP12, UTP4

Column: mmc2.xlsx-Sheet_7_KEGG_analysis-Unnamed_17
Genes (17): ARID2, ELOC, EXOSC1, FANCB, HDAC1, MPG, NIPBL, NUP107, POLR2E, POP1, RMI1, RPL14, RPL26, RPS9, RSF1, SRSF3, UPF3B

Column: mmc2.xlsx-Sheet_7_KEGG_analysis-Unnamed_18
Genes (18): BICRAL, BRD9, DDB2, FANCE, GNL3, HDAC2, HNRNPU, KPNA4, PFKM, PNN, POLR2A, RMI2, RPL15, RPL26, RPS5, SNW1, SUZ12, WDR48

Column: mmc2.xlsx-Sheet_7_KEGG_analysis-Unnamed_19
Genes (18): ACIN1, ACTL6A, AURKB, FAAP24, FANCF, FBXW7, GTPBP4, PBRM1, PFKL, POLR2B, RBBP7, RMI2, RPL15, RPL29, RPL37, SCRIB, U2AF1, UBE2I

Column: mmc2.xlsx-Sheet_7_KEGG_analysis-Unnamed_20
Genes (14): ANAPC1, CHD4, FAAP24, FANCL, GATAD2A, HBS1L, LSG1, NCBP1, PHC2, RAE1, RMI1, RPL34, RPL37, RPS13

Column: mmc2.xlsx-Sheet_7_KEGG_analysis-Unnamed_21
Genes (14): FANCE, FANCL, HDAC2, MRPL19, NAT10, NCBP1, PPP2R1A, RMI1, RPL14, RPS11, RPS13, SMARCC2, SRSF6, YWHAQ

Column: mmc2.xlsx-Sheet_7_KEGG_analysis-Unnamed_22
Genes (13): BCL7C, FANCE, FANCF, NUP160, PPP2R1A, PRPF19, RPL14, RPL7A, RPS11, RPS20, U2SURP, USP7, XRN2

Column: mmc2.xlsx-Sheet_7_KEGG_analysis-Unnamed_23
Genes (14): AURKB, CDC27, DNAJA3, FANCF, FANCL, GATAD2B, HEATR1, HERC2, KPNB1, RPL7A, RPS20, RPS3A, RPS4X, SNW1

Column: mmc2.xlsx-Sheet_7_KEGG_analysis-Unnamed_24
Genes (13): CBX8, DKC1, FANCL, HDAC2, MRPS18B, PML, RNPS1, RPL26, RPS3A, RPS4X, RPS6, TRA2A, YWHAB

Column: mmc2.xlsx-Sheet_7_KEGG_analysis-Unnamed_25
Genes (13): CDC27, EIF2AK2, IMP3, PCBP1, RPL15, RPL26, RPS24, RPS6, SFN, SMARCC1, TEX10, THOC7, TOP3B

Column: mmc2.xlsx-Sheet_7_KEGG_analysis-Unnamed_26
Genes (9): GNL3L, RPL15, RPL27, RPS24, RPS26, SF3B3, SMARCD2, THOC6, YWHAQ

Column: mmc2.xlsx-Sheet_7_KEGG_analysis-Unnamed_27
Genes (9): FAU, GAR1, NUP43, RPL27, RPL37A, RPS26, SF3B4, SMARCE1, YWHAB

Column: mmc2.xlsx-Sheet_7_KEGG_analysis-Unnamed_28
Genes (9): FAU, H2BC3, NOB1, NUP35, RPL31, RPL37, RPL37A, SMARCD1, USP39

Column: mmc2.xlsx-Sheet_7_KEGG_analysis-Unnamed_29
Genes (8): DHX15, NOP58, RPL10A, RPL31, RPL37, RPS7, SMARCA5, THOC2

Column: mmc2.xlsx-Sheet_7_KEGG_analysis-Unnamed_30
Genes (8): NUP210, PRPF8, RPL10A, RPL32, RPS7, RPS8, RRP7A, RSF1

Column: mmc2.xlsx-Sheet_7_KEGG_analysis-Unnamed_31
Genes (8): BRD9, NUP133, PRPF4, RPL32, RPL8, RPS15A, RPS8, UTP18

Column: mmc2.xlsx-Sheet_7_KEGG_analysis-Unnamed_32
Genes (8): AHCTF1, BRD7, FBL, PHF5A, RPL24, RPL8, RPS15A, RPS16

Column: mmc2.xlsx-Sheet_7_KEGG_analysis-Unnamed_33
Genes (7): CHRAC1, NUP205, PRPF3, RPL19, RPL24, RPS16, RPS23

Column: mmc2.xlsx-Sheet_7_KEGG_analysis-Unnamed_34
Genes (7): BAZ1A, CHERP, RPL18A, RPL19, RPS18, RPS23, UPF1

Column: mmc2.xlsx-Sheet_7_KEGG_analysis-Unnamed_35
Genes (7): MBD2, PLRG1, RPL18, RPL18A, RPS18, RPS29, THOC1

Column: mmc2.xlsx-Sheet_7_KEGG_analysis-Unnamed_36
Genes (7): BAZ2A, RPL18, RPL36AL, RPS13, RPS29, THOC2, THOC3

Column: mmc2.xlsx-Sheet_7_KEGG_analysis-Unnamed_37
Genes (7): BAZ1B, NUP85, RPL36, RPL36AL, RPS11, RPS13, THOC1

Column: mmc2.xlsx-Sheet_7_KEGG_analysis-Unnamed_38
Genes (7): MACROH2A1, MRPL17, RPL7A, RPS11, RPS17, THOC3, UPF3B

Column: mmc2.xlsx-Sheet_7_KEGG_analysis-Unnamed_39
Genes (7): CRNKL1, KPNA6, MRPS16, RPL35A, RPL7A, RPS4X, RUVBL1

Column: mmc2.xlsx-Sheet_7_KEGG_analysis-Unnamed_40
Genes (7): PNN, RPL13, RPL23A, RPL36, RPS4X, TRRAP, XAB2

Column: mmc2.xlsx-Sheet_7_KEGG_analysis-Unnamed_41
Genes (7): ACIN1, MTA2, PHAX, RPL10, RPL23A, RPS17, RPS6

Column: mmc2.xlsx-Sheet_7_KEGG_analysis-Unnamed_42
Genes (6): ACIN1, ACTL6A, MRPL3, PRPF19, RPL23, RPS6

Column: mmc2.xlsx-Sheet_7_KEGG_analysis-Unnamed_43
Genes (5): NUP50, PRPF40A, RPL23, RPL35A, RPS15

Column: mmc2.xlsx-Sheet_7_KEGG_analysis-Unnamed_44
Genes (5): POM121C, RPL13, RPS15, RPS24, SMNDC1

Column: mmc3.xlsx-Sheet_1_Datasets-Unnamed_18
Genes (92): AGO1, ALMS1, ARHGAP30, ATAD5, BICRA, BICRAL, BRD4, CDK17, CDYL, CLCN7, CS, CSNK1A1, CUX1, DLST, DNM1L, FAAP100, FAAP20, FAAP24, FANCA, FANCB, FANCC, FANCE, FANCF, FANCG, FANCL, FANCM, FBXO45, FBXW7, FGFR1OP2, GAPVD1, IVNS1ABP, KATNAL2, KGD4, KLHL20, KLHL22, KPNA6, LDB1, LHX2, LIG4, LIMD1, MED14, MED26, MFAP4, MYCBP2, NFATC3, NIPBL, NT5C2, OGDH, PDZD8, POLD2, PRDM2, PSME3, PSME3IP1, PSTPIP1, RAD17, RAE1, RMI1, RSF1, SACK1G, SASH1, SELENOF, SHCBP1, SMARCD1, SNX22, SPRYD3, SSBP2, SSBP3, SSBP4, STRN, STRN3, STRN4, SUCLG2, SUV39H1, TFAP2A, TMCC3, TMEM214, TOP3A, TRAF3IP3, UGGT1, USP12, USP15, USP3, VIPAS39, VPS33B, XRCC4, ZFHX2, ZMYM3, ZMYND8, ZNF561, ZNF592, ZNF628, ZNF687

Column: mmc3.xlsx-Sheet_1_Datasets-Unnamed_23; mmc3.xlsx-Sheet_5_PPI_network-Unnamed_4; mmc4.xlsx-Sheet_1_RPE1_IP_dataset-Symbol
Genes (300): ABCD3, ACTN1, ACTN4, ALDOA, ALYREF, ARFGEF2, ARG1, ARMC9, ATP5F1B, BCLAF1, BLM, BLMH, BRD2, BRD3, BRD4, BTBD10, BUB3, CALM1, CALM2, CALM3, CAPRIN1, CAPZA1, CAPZB, CASP14, CAT, CAV1, CAVIN1, CCDC92, CCT7, CDCA2, CDK16, CDK17, CENPS, CEP170, CEP170B, CHTOP, CKAP4, CLCN7, CLTC, CLTCL1, CNN2, COL8A1, COPA, CS, CSNK1A1, CSNK1A1L, CSNK1D, CSNK1E, CSNK2A1, CSNK2A2, CSNK2A3, CTSD, CUX1, DCD, DDX1, DDX21, DHX9, DLST, DNAJB4, DNAJC9, DNM1L, DOCK7, DPM1, DSC1, DSG1, DYNLL1, EEF2, ELOA, ELP6, EMD, ENO1, EPPK1, ERH, FAAP100, FAAP20, FAAP24, FABP5, FAM111B, FANCA, FANCB, FANCC, FANCE, FANCF, FANCG, FANCL, FANCM, FBL, FBXO45, FHL2, FLG, FLG2, FUS, FXR1, GAPVD1, GNAI2, GNB1, GNB2, GNL2, HMMR, HNRNPA0, HNRNPA1, HNRNPA1L2, HNRNPA1L3, HNRNPA2B1, HNRNPA3, HNRNPC, HNRNPF, HNRNPK, HNRNPL, HNRNPM, HNRNPR, HP1BP3, HS1BP3, HSP90AB1, HSPB1, HSPD1, IFI16, ILF2, ILF3, ITPR1, ITPR3, ITPRID2, IVNS1ABP, JUP, KGD4, KIF20B, KIF23, KIF2A, KIFC1, KLHL20, KLHL22, KPNA1, KPNA2, KPNA3, KPNA4, KPNB1, KPRP, KRT23, KRT78, KRT80, LAS1L, LGALS7, LIG4, LIMD1, MAP1B, MAP7D1, MATR3, MCM5, MFAP4, MMAB, MTHFD1, MTHFD1L, MYBBP1A, MYCBP2, NCBP1, NCBP2, NPM1, NT5C2, NUCLEOLIN, NUMA1, NUP107, NUP153, NUP50, NUP98, OGDH, OGDHL, PABPC1L, PARP1, PAWR, PCMT1, PDE4DIP, PDZD8, PGAM5, PHLDB2, PHRF1, PIP, PKP1, PLPBP, POF1B, PPP2R1A, PPP2R2A, PRDX1, PRDX2, PRKDC, PRPF19, PRPF8, PRRC2C, PSME3, PSME3IP1, RACGAP1, RAE1, RASAL2, RBMS2, RBMX, RBMXL1, REEP3, RFC2, RFC3, RFC4, RFC5, RMI1, RNPS1, RPL10, RPL10A, RPL10L, RPL13A, RPL17, RPL18, RPL18A, RPL19, RPL3, RPL30, RPL31, RPL32, RPL36, RPL4, RPL5, RPL6, RPL7, RPL7A, RPL8, RPLP0, RPLP2, RPN1, RPN2, RPS12, RPS15, RPS24, RPS4Y1, RPS4Y2, RPS5, RPS6, RPS8, RPS9, RRBP1, RTCB, RTF2, RTRAF, S100A7, S100A8, S100A9, SACK1D, SACK1G, SACK1H, SEC16A, SEC61A1, SERBP1, SERPINB12, SERPINB3, SERPINB4, SF3B1, SF3B3, SHCBP1, SKP1, SLC25A1, SLC2A1, SMARCA5, SNX24, SPRYD3, SQSTM1, SRRT, SRSF1, SRSF3, SYNM, TANC1, TCAF2, TECR, TERF2, TFAP2A, TFAP2B, TFAP2C, TFAP2E, TGM1, TGM2, TGM3, TOP2A, TOP2B, TOP3A, TPM1, TPM2, TPX2, TRIM28, TUFM, TXN, UBA52, UBB, UBC, UPF1, VCP, VDAC2, VIPAS39, VPS33B, WDHD1, XRCC4, YBX1, YBX2, YBX3, ZNF207, ZNF618, ZSWIM8

Column: mmc3.xlsx-Sheet_1_Datasets-Unnamed_28; mmc3.xlsx-Sheet_5_PPI_network-Unnamed_2
Genes (215): ACBD3, ADAR, ADNP, AFDN, AGFG1, AHNAK, ALMS1, ANKHD1, ANKRD17, ARCN1, ARFGAP1, ARID3B, ATP5F1A, ATXN2L, BCLAF1, BRCA1, BRCA2, BRIP1, CCAR2, CCT8, CD2AP, CEP170, CEP97, CHD4, CHERP, CIAPIN1, CKAP5, CLINT1, CNN3, COIL, COPG2, CORO1B, CRK, CRKL, CSDE1, CSTPP1, CTPS1, CTTN, CUX1, CYB5R3, CYLD, DBN1, DCP1A, DCP1B, DDX20, DDX3X, DDX46, DHX15, DHX9, DICER1, DLG5, DNMBP, DVL2, DVL3, DYNC1H1, ECD, EFHD2, EIF4A1, EIF4A3, EIF4B, EIF4G1, EIF4G3, EIF5, ELF2, ENTR1, EPB41, EPB41L2, EPB41L3, EPS15, EPS15L1, EXOC4, EXOSC10, FAAP20, FANCA, FANCG, FANCM, FASN, FLNA, GART, GATAD2B, GCN1, GEMIN5, GIGYF2, GPATCH1, HAUS6, HCFC1, HDLBP, HNRNPA2B1, HNRNPK, HNRNPM, HNRNPU, IGF2BP1, IRS4, JMJD1C, KDM3B, KEAP1, KIAA1671, KIF4A, KIF5B, KNL1, KPNB1, KRT18, LARP1, MAP1B, MAP4, MATR3, MCM9, MKI67, MRE11, MRTFB, MTR, NACA, NASP, NCAPH, NCOR1, NDRG1, NONO, NPM3, NRDC, NSFL1C, NUCKS1, NUMA1, NUP153, NUP155, NUP214, NUP50, NUP88, PCM1, PDLIM5, PIGR, PIH1D1, PML, POLDIP3, PPP4R3A, PRKDC, PRPF3, PSMC5, PUF60, RAN, RANBP2, RANBP3, RANGAP1, RARS1, RBBP4, RBM11, RBM26, RGPD3, RPAP3, RPL11, RPL14, RPL18, RPL18A, RPL3, RPL4, RPS3, RPS6, RTF2, RUVBL1, SAP30BP, SBNO1, SCML2, SEC16A, SF1, SF3A1, SF3B1, SIN3B, SLC25A5, SMG7, SNAP29, SPAG5, SPART, SPEN, SQSTM1, STAT3, STAU1, STEEP1, STRAP, SUMO2, TAGLN2, TASOR, TBCB, TCOF1, TEX2, TFIP11, TIPRL, TLN1, TMPO, TNRC6A, TOX4, TPR, TRIM28, TTLL12, TUBA1A, TUBB, TXNL1, UBAP2L, UBB, USP10, USP14, VCPIP1, VDAC2, VIM, WASHC2C, WDR62, WDR70, WWOX, XRN1, YTHDF2, ZBTB33, ZC3H11A, ZC3H14, ZC3HAV1, ZFR, ZNF281, ZNF318

Column: mmc3.xlsx-Sheet_1_Datasets-Unnamed_31; mmc3.xlsx-Sheet_5_PPI_network-Unnamed_3
Genes (131): ADNP, AFDN, AHNAK, ALMS1, ANKHD1, ANKRD17, ARCN1, ARID3B, BCLAF1, BRCA1, BRCA2, BRIP1, CCAR2, CCT8, CD2AP, CEP170, CEP97, CHD4, CHERP, CKAP5, CLINT1, COIL, COPG2, CORO1B, CRK, CSDE1, CSTPP1, CTTN, CUX1, CYLD, DCP1A, DCP1B, DDX20, DDX46, DLG5, DNMBP, DVL2, DVL3, ECD, EIF4G1, EIF5, ENTR1, EPB41, EPB41L2, EPB41L3, EPS15L1, EXOC4, FAAP20, FANCA, FANCG, FANCM, FLNA, GATAD2B, GCN1, GEMIN5, GIGYF2, GPATCH1, HAUS6, HCFC1, HNRNPA2B1, JMJD1C, KDM3B, KEAP1, KIAA1671, KIF4A, KIF5B, KNL1, KRT18, MCM9, MKI67, MRE11, MRTFB, MTR, NCOR1, NONO, NSFL1C, NUCKS1, NUMA1, NUP153, NUP214, PCM1, PDLIM5, PIGR, PIH1D1, PML, PPP4R3A, PRPF3, PUF60, RANBP2, RANBP3, RANGAP1, RBM11, RBM26, RGPD3, RPAP3, RPL18A, RTF2, RUVBL1, SAP30BP, SBNO1, SCML2, SF3A1, SF3B1, SIN3B, SMG7, SPART, SPEN, SQSTM1, STEEP1, SUMO2, TASOR, TEX2, TFIP11, TLN1, TMPO, TNRC6A, TOX4, TPR, TXNL1, UBAP2L, UBB, USP14, VCPIP1, WASHC2C, WDR70, WWOX, XRN1, ZBTB33, ZC3H11A, ZNF281, ZNF318

Column: mmc3.xlsx-Sheet_2_IP_HSC93_RPE1_BIO_ID-Unnamed_1
Genes (148): BCLAF1, BLM, BRD4, CCT7, CDK17, CENPS, CHTOP, CLCN7, COPA, CS, CSNK1A1, CSNK1D, CSNK1E, CSNK2A1, CUX1, DDX21, DHX9, DLST, DNM1L, DPM1, DYNLL1, ELOA, ELP6, ERH, FAAP100, FAAP20, FAAP24, FAM111B, FANCA, FANCB, FANCC, FANCE, FANCF, FANCG, FANCL, FANCM, FBL, FBXO45, GAPVD1, GNL2, HMMR, HNRNPC, HNRNPK, HNRNPM, HNRNPR, HP1BP3, IFI16, ILF2, ILF3, IVNS1ABP, KIF20B, KIF23, KIF2A, KIFC1, KLHL20, KLHL22, KPNA1, KPNA2, KPNA3, KPNA4, KPNB1, LAS1L, LIG4, LIMD1, MAP7D1, MATR3, MFAP4, MTHFD1, MYBBP1A, MYCBP2, NCBP1, NCBP2, NT5C2, NUMA1, NUP107, NUP153, NUP50, NUP98, OGDH, PARP1, PDZD8, PGAM5, PHRF1, PPP2R1A, PRPF19, PRPF8, PRRC2C, PSME3, PSME3IP1, RACGAP1, RAE1, RFC2, RFC3, RFC4, RFC5, RMI1, RNPS1, RPL10, RPL10A, RPL13A, RPL17, RPL18, RPL18A, RPL19, RPL3, RPL30, RPL31, RPL32, RPL36, RPL4, RPL5, RPL7, RPL7A, RPL8, RPLP0, RPS12, RPS15, RPS24, RPS5, RPS6, RPS8, RPS9, RTF2, SACK1G, SEC16A, SF3B3, SHCBP1, SKP1, SLC25A1, SMARCA5, SPRYD3, SQSTM1, SRRT, SRSF3, TECR, TERF2, TFAP2A, TOP2A, TOP2B, TOP3A, TRIM28, UPF1, VCP, VIPAS39, VPS33B, WDHD1, XRCC4, ZNF207

Column: mmc3.xlsx-Sheet_2_IP_HSC93_RPE1_BIO_ID-Unnamed_2
Genes (75): BLM, BRD4, CDK17, CENPS, CHTOP, CLCN7, CS, CSNK1A1, CSNK1E, CUX1, DLST, DNM1L, ELP6, FAAP100, FAAP20, FAAP24, FAM111B, FANCA, FANCB, FANCC, FANCE, FANCF, FANCG, FANCL, FANCM, FBXO45, GAPVD1, ILF2, IVNS1ABP, KLHL20, KLHL22, KPNA4, LIG4, LIMD1, MFAP4, MYCBP2, NT5C2, NUP50, OGDH, PDZD8, PHRF1, PSME3, PSME3IP1, RAE1, RFC3, RFC4, RFC5, RMI1, RPL10, RPL10A, RPL18, RPL18A, RPL19, RPL3, RPL31, RPL32, RPL36, RPL4, RPL7A, RPL8, RPS24, RPS6, SACK1G, SEC16A, SHCBP1, SKP1, SLC25A1, SPRYD3, TFAP2A, TOP3A, TRIM28, VCP, VIPAS39, VPS33B, XRCC4

Column: mmc3.xlsx-Sheet_2_IP_HSC93_RPE1_BIO_ID-Unnamed_3
Genes (48): BRD4, CDK17, CENPS, CHTOP, CLCN7, CS, CSNK1A1, CUX1, DLST, FAAP100, FAAP20, FAAP24, FANCA, FANCB, FANCC, FANCE, FANCF, FANCG, FANCL, FANCM, FBXO45, GAPVD1, IVNS1ABP, KLHL20, KLHL22, KPNA4, LIG4, LIMD1, MFAP4, MYCBP2, NT5C2, NUP50, OGDH, PDZD8, PSME3, PSME3IP1, RAE1, RMI1, RPL18, SACK1G, SHCBP1, SLC25A1, SPRYD3, TFAP2A, TOP3A, VCP, VPS33B, XRCC4

Column: mmc3.xlsx-Sheet_2_IP_HSC93_RPE1_BIO_ID-Unnamed_4
Genes (43): BRD4, CDK17, CLCN7, CS, CSNK1A1, CUX1, DLST, DNM1L, FAAP100, FAAP20, FAAP24, FANCA, FANCB, FANCC, FANCE, FANCF, FANCG, FANCL, FANCM, FBXO45, GAPVD1, IVNS1ABP, KLHL20, KLHL22, LIG4, LIMD1, MFAP4, MYCBP2, NT5C2, OGDH, PDZD8, PSME3, PSME3IP1, RAE1, RMI1, SACK1G, SHCBP1, SPRYD3, TFAP2A, TOP3A, VIPAS39, VPS33B, XRCC4

Column: mmc3.xlsx-Sheet_2_IP_HSC93_RPE1_BIO_ID-Unnamed_6
Genes (30): BCLAF1, CEP170, CUX1, DHX9, FAAP20, FANCA, FANCG, FANCM, HNRNPA2B1, HNRNPK, HNRNPM, KPNB1, MAP1B, MATR3, NUMA1, NUP153, NUP50, PRKDC, RPL18, RPL18A, RPL3, RPL4, RPS6, RTF2, SEC16A, SF3B1, SQSTM1, TRIM28, UBB, VDAC2

Column: mmc3.xlsx-Sheet_2_IP_HSC93_RPE1_BIO_ID-Unnamed_7
Genes (15): BCLAF1, CEP170, CUX1, FAAP20, FANCA, FANCG, FANCM, HNRNPA2B1, NUMA1, NUP153, RPL18A, RTF2, SF3B1, SQSTM1, UBB

Column: mmc3.xlsx-Sheet_2_IP_HSC93_RPE1_BIO_ID-Unnamed_9
Genes (53): ADNP, ALMS1, BCLAF1, BRCA2, CHD4, CHERP, CUX1, DDX20, DHX15, DHX9, DICER1, EIF4A3, FAAP20, FANCA, FANCG, FANCM, GATAD2B, GEMIN5, HCFC1, HNRNPK, HNRNPM, HNRNPU, KEAP1, KPNB1, MATR3, NUMA1, NUP153, NUP50, PML, PRPF3, RANBP2, RBBP4, RPAP3, RPL11, RPL14, RPL18, RPL18A, RPL3, RPL4, RPS3, RPS6, RTF2, RUVBL1, SEC16A, SLC25A5, SQSTM1, TASOR, TBCB, TNRC6A, TRIM28, TUBB, ZFR, ZNF318

Column: mmc3.xlsx-Sheet_2_IP_HSC93_RPE1_BIO_ID-Unnamed_10
Genes (18): ALMS1, BRCA2, CUX1, FAAP20, FANCA, FANCG, FANCM, NUP50, RPL10, RPL14, RPL18, RPL18A, RPL3, RPL4, RPS6, SEC16A, TBCB, TRIM28

Column: mmc3.xlsx-Sheet_2_IP_HSC93_RPE1_BIO_ID-Unnamed_11
Genes (8): ALMS1, CUX1, FAAP20, FANCA, FANCG, FANCM, NUP50, RPL18

Column: mmc3.xlsx-Sheet_2_IP_HSC93_RPE1_BIO_ID-Unnamed_12; mmc3.xlsx-Sheet_2_IP_HSC93_RPE1_BIO_ID-Unnamed_16; mmc3.xlsx-Sheet_2_IP_HSC93_RPE1_BIO_ID-Unnamed_17
Genes (6): ALMS1, CUX1, FAAP20, FANCA, FANCG, FANCM

Column: mmc3.xlsx-Sheet_2_IP_HSC93_RPE1_BIO_ID-Unnamed_14
Genes (29): ADNP, ALMS1, BCLAF1, BRCA2, CHD4, CHERP, CUX1, DDX20, FAAP20, FANCA, FANCG, FANCM, GATAD2B, GEMIN5, HCFC1, KEAP1, NUMA1, NUP153, PML, PRPF3, RANBP2, RPAP3, RPL18A, RTF2, RUVBL1, SQSTM1, TASOR, TNRC6A, ZNF318

Column: mmc3.xlsx-Sheet_2_IP_HSC93_RPE1_BIO_ID-Unnamed_15
Genes (8): ALMS1, BRCA2, CUX1, FAAP20, FANCA, FANCG, FANCM, RPL18A

Column: mmc3.xlsx-Sheet_3_Literature_Data-Unnamed_3
Genes (124): ACOT7, AGAP3, AIP, AKAP13, ANK3, ASAP1, ASPSCR1, BIRC6, BRD4, CAP1, CARMIL1, CARS1, CCDC93, CEP350, CHP1, CHTF18, CIT, CNOT12, CNOT7, CNOT9, COPG2, COPS4, CSNK1A1, CTTN, DCAKD, DCP1A, DCTN3, DCTN4, DCTPP1, DFFA, DIMT1, DLST, DNAAF5, DOCK1, DSCC1, DYNC2H1, EIF2D, EPPK1, FAAP100, FAAP20, FAM91A1, FANCA, FANCB, FANCG, FANCL, FERMT2, FHOD1, FKBP15, FKBP4, FOCAD, HAUS3, HAUS4, HAUS5, HDAC6, HECTD4, HERC2, INPPL1, IWS1, KPNA1, KPNA4, LARP1, LIMCH1, MAP1A, MAP4K4, MCMBP, MID1, MSH3, MYCBP2, MYH14, MYO18A, NCDN, NUP50, PAN2, PBDC1, PCK2, PCM1, PDCD4, PDE4DIP, PDK3, PDZD8, PELP1, PHAX, PIK3R4, PKN1, POLR3B, POLR3D, PPP2R5D, PRIM2, PSME1, PSME3, PSMG1, PTK2, RAD17, RECQL, RFC2, RFC4, RFC5, RNF213, RO60, RPAP3, RPTOR, SACS, SEPTIN2, SPRYD3, SRP54, SRSF11, SYMPK, TAOK2, TK1, TLN1, TRAPPC11, TRAPPC5, TRIM25, TRIM3, TRMT1, TSG101, UBR5, VCP, VIPAS39, VPS33B, VPS4A, WARS1, WASHC4, WASHC5

Column: mmc3.xlsx-Sheet_3_Literature_Data-Unnamed_7
Genes (159): ACKR5, AKT1, ALDOA, AMZ1, APLNR, ATP5F1B, ATR, AURKA, AVPR2, AZIN1, BLM, BRAT1, BRCA1, BRCC3, BSG, C6orf118, CAPN1, CCT3, CCT8L2, CD79A, CDC123, CDK1, CENPE, CENPS, CENPX, CHRM4, CHTF18, CHUK, COMMD5, CTBP1, CTDP1, CTNNB1, CXCR4, DAXX, DDIT3, DDX11, DDX39B, DHFR, DNAI2, DNAJB1, DUS4L, EEF1AKMT3, ENO1, ERCC4, FAAP100, FAAP20, FAAP24, FAM167A, FANCA, FANCB, FANCC, FANCD2, FANCE, FANCF, FANCG, FANCL, FANCM, FPR1, GNB2, GPR17, GPR45, GPR55, H4C1, HCST, HES1, HLA-B, HPRT1, HSP90AA1, HSP90AB1, HSP90B1, HSPA8, HUS1, IARS2, IFIT3, IKBKB, KLK15, KRAS, KRT1, LIPG, LMBR1L, MAP2K2, MCM5, MCM7, MEN1, MGMT, MKNK1, MMS19, MSH2, MSH5, MX1, NAMPT, NCAPH2, NEK2, NF2, NFKBIB, NOTCH1, NPAS1, NPM1, NPTN, NPY2R, NUB1, OBSL1, OPRM1, P2RY10, P2RY8, PBRM1, PCNA, PER3, PIAS4, PLBD1, POLN, PPARD, PRKAA1, PRKN, PRPF31, PSMA5, RAD51, RAD51D, RBPJ, REC8, RFXANK, RMI1, RMI2, RNF123, RNF4, RPA1, RPA2, RPL18, SGK1, SIK2, SIRT4, SIRT6, SLC60A1, SMARCA4, SMARCD2, SMCR8, SNX5, SOHLH1, SPTA1, SPTAN1, STK11, TAF10, TCERG1, TCP1, TDG, TGOLN2, TOP3A, TOP3B, TPT1, TRAF6, TUBG1, UBE2T, UBQLN2, UBXN6, VCPIP1, VHL, VSIG4, XRCC3, ZNF24
